Gene lists read by software from the paper's tables and supplementary files (Rummagene). Names were converted to human gene symbols, whatever the organism studied; row order is not kept.

Genes (10): C12orf57, C2, C3, C4A, C5, C6, C7, C9, PLAC8, SUPT20H
Column: pone.0113790.s005.xlsx-Sheet1-Unnamed_8
Caption: 5 (, see Figure S1a), we identified 31 additional 21 nt PHAS loci (in **Table S1**)  The predicted PHAS loci in Chinese sacred lotus. The loci of ID started with scaffold_ and sf_ are predicted with a phase score threshold of 10, and loci of id started with PHAS_ are predicted with a phase score threshold of 5. The loci from the same PHAS cluster are marked with the same cluster ID in the Cluster column.(XLSX)  Click here for additional data file

Paper: PMC4254747
